Paper: PMC12803792
Gene lists read by software from the paper's tables and supplementary files (Rummagene). Names were converted to human gene symbols, whatever the organism studied; row order is not kept.

Column: mmc1.docx-2-Gene
Genes (227): ABCB1 ABL2 ABTB2 ACTN2 ADAM8 ADPRHL1 ADRA2B ALKAL2 ALOXE3 AMHR2 AQP3 ARC ARHGEF38 ARL14 ASNS ATAD3C ATF3 BAG3 BBOX1 BEAN1 BEND4 BIRC3 BNC1 C11orf96 C5AR2 C6orf141 CALCB CAPNS2 CASS4 CCDC187 CCL20 CCL22 CCM2L CCN1 CCN2 CD247 CDHR1 CHORDC1 CHRNG CLDN11 CREB5 CREBRF CSF3 CSRNP1 CSTA CXCL2 CXCL8 DCAF4L1 DCLK1 DDX47 DGKH DKK1 DMBX1 DMRTA1 DNAJA4 DNAJB1 DUSP1 DUSP2 EGR1 EGR3 EHF FAM110C FAM241A FBXL14 FERMT3 FGF18 FKBP4 FLNC FOS FOSB FOSL1 FOXI3 FUT1 FUT3 FUT5 FZD8 GADD45B GALNT9 GAN GC GCGR GCNA GEM GJA3 GNRH1 GPR3 H1-3 H1-4 H1-5 H2AC11 H2AC12 H2AC20 H2AC21 H2AC4 H2AC7 H2AC8 H2BC18 H2BC7 H2BC8 H3C1 H3C11 H3C12 H3C13 H3C2 H3C3 H3C4 H3C8 H4C13 H4C16 H4C2 H4C3 H4C4 H4C5 H4C8 HAS1 HHEX HIVEP3 HS3ST6 HSP90AA1 HSPA1A HSPA1B HSPA4L HSPA6 HSPA8 HSPD1 HSPH1 IER3 IER5 IFIT2 IKZF3 IL11 IL23A IL31RA INO80D IRAK2 IRF5 JUNB KCNH7 KCNV1 KLF2 KLHL11 KLHL15 LSMEM1 LVRN MAB21L4 MAFA MAP3K14 MATN1 MMP10 MMP25 MMRN2 MYEOV NEURL3 NFATC2 NFKBIZ NGF NR0B1 NR1D1 NR4A1 NR4A3 NRIP3 PCDH11X PI3 PLA2G4E PLIN4 PMAIP1 PNLDC1 PNPLA5 PPP1R15A PTGER4 RAET1L RC3H1 REL RELT RGS2 RNASE1 RNF169 RRAD RUNX3 S100A2 SERPINB5 SERPINB9 SFTPB SHE SIX4 SLC22A1 SLC34A2 SLC6A14 SLPI SOCS3 SPHK1 SPMIP1 SPOCK1 SPRR1A SPRR2A SPRR2E SPRR3 STON2 STX11 SUMO4 SYDE2 TAC1 TAMALIN TFPI2 THOC6 THSD1 TMPRSS9 TNF TNFAIP3 TNFRSF9 TRIB1 TRIML2 TRPV3 TSPEAR TSPYL2 ULBP1 ULBP2 UPK3B USP2 VGF WDR72 XIRP1 YOD1 ZBTB43 ZC3H12A ZFAND2A ZNF460

Column: mmc1.docx-3-Gene
Genes (296): ABCG2 ACTA2 ACTG2 ADCY10 ADCYAP1R1 ADD2 ADRA1B AGFG2 AGMAT AKR1C1 ALB ANGPTL3 ANXA8 ANXA8L1 AOAH APC2 APLNR APOA2 APOH ARG1 ART4 B4GALNT1 B4GALNT2 BHMT BMP8A BMPER BRCA1 BRINP1 BRINP3 C2CD4A C2CD4B C5orf46 CAMK2N2 CAPN8 CARTPT CASQ1 CAVIN3 CCDC177 CCDC188 CCDC190 CCL15 CCN4 CDC45 CDH22 CDH23 CDH4 CDH8 CDKN2C CDSN CDX1 CEMIP CEND1 CHGA CHI3L1 CHRNB2 CILP CNTN2 COL15A1 COL5A1 COL5A3 COL6A6 COMP CPB2 CRB1 CRH CRISPLD2 CSPG5 CST3 CXCR4 CYP26B1 CYP27B1 CYP2C18 DBX1 DISP3 DLGAP3 DLX1 DPPA3 DRAXIN DUSP9 E2F1 E2F2 EFCC1 ELAVL4 ELMOD1 EMILIN2 EN1 ENHO EXO1 F2RL2 FABP1 FAM181A FAM20A FBLN5 FBN1 FBP1 FER1L6 FGF7 FGFBP3 FMO3 FMO5 FNDC5 FOXF1 GABBR2 GABRP GBX2 GCG GDF6 GGT5 GHRHR GJA5 GLIPR1 GNA14 GP2 GPR139 GPR149 GRIK3 GRM8 GSTA1 GSTA2 GUCY1A1 HAL HAND1 HEPHL1 HGF HMCN2 HMGCS2 HOXA11 HOXA13 HOXA2 HOXA3 HOXA4 HOXD12 HSD17B6 HSD3B1 HSPB6 HTRA3 IGFBP3 IL17RB IL18R1 IL22RA1 IL33 INS ISM2 ITIH3 JAML JPH2 KCNE3 KCNE4 KCNK12 KCNMB3 KCNQ2 KIAA1549L KLHDC8A KLHL4 LGR5 LHX2 LHX9 LIPF LIX1 LRFN5 LRRC3B LRRC55 MAGEA11 MAPK4 MASP1 MCM10 MFAP4 MFAP5 MMP9 MYBL2 MYBPC1 MYLK MYO1A MYT1L NCAN NDST3 NELL1 NES NEUROD4 NEUROG2 NHLH1 NID2 NIPAL2 NKAIN3 NPAS3 NPY NQO1 NR1I2 NR2E1 NTRK2 NTS NTSR1 OLFM4 OLFML3 OLIG3 ORM1 OSR1 P2RX3 P2RY4 P2RY6 PAPPA2 PCDH20 PCP4 PCSK1 PDE1C PDZK1 PITX1 PLAT PLSCR5 PLXNA4 POU3F2 POU3F4 PRDM8 PRND PROK1 PRR15 PRR16 PRRT4 PRSS56 PTGES PTGFR RBFOX1 RBP3 REG4 RERG REXO5 RGN RGS8 RHBDL3 RRM2 S100A3 S100A4 SCGB2A1 SCML4 SCN7A SCRG1 SDR16C5 SEMA5B SERPINA7 SFRP2 SFXN2 SHD SHOX2 SIDT1 SLC10A1 SLC17A4 SLC18A1 SLC1A2 SLC29A3 SLC30A2 SLC4A10 SLC5A9 SLC68A1 SLC6A11 SLITRK6 SLN SMCO3 SMLR1 SOWAHA SOX1 SP9 SPC24 SPX ST18 STBD1 STEAP1 SYNDIG1 SYT2 SYTL2 TAFA4 TAT TBX2 TCF19 TCF7L2 TDO2 TERT TGFBI TGM2 TGM4 THBD TMEM132B TMEM179 TNFRSF11B TPH1 UBASH3B UGT2B11 VSTM2A VTCN1 VXN WDR76 WNK4 WNT5A WNT8B ZBED2 ZG16 ZNF488

Column: mmc1.docx-4-Gene
Genes (135): ABL2 ABTB2 ADPRHL1 ALOXE3 ARC ARL14 ATF3 BAG3 BCO1 BEND4 BNC1 C11orf96 C6orf141 CCN1 CCN2 CHORDC1 CREB5 CSRNP1 CSTA CXCL2 CXCL8 DCLK1 DDX47 DKK1 DNAJA4 DNAJB1 DUSP1 DUSP2 DUSP8 EGR1 EGR3 FAM110C FBXL14 FERMT3 FGF18 FITM1 FKBP4 FLNC FOS FOSB FOSL1 FZD8 GALNT9 GCNA GEM GPR3 H1-3 H1-4 H1-5 H2AC11 H2AC12 H2AC20 H2AC21 H2AC4 H2AC7 H2AC8 H2BC8 H3C1 H3C10 H3C11 H3C12 H3C13 H3C2 H3C3 H3C4 H3C8 H4C13 H4C2 H4C3 H4C4 H4C5 HIVEP3 HSP90AA1 HSPA1A HSPA1B HSPA4L HSPA6 HSPB1 HSPD1 HSPH1 IER5 IL11 IL31RA ITGAX JUNB KLF2 LIF MAB21L4 MAFA MMP10 MMP25 MMRN2 NFATC2 NFKBIZ NGF NR0B1 NR4A1 NR4A3 PLA2G4E PMAIP1 PNLDC1 PNPLA5 PPP1R15A PTGER4 RAET1L RGS2 RNF169 RRAD S100A2 S100A8 SERPINB9 SHE SLC22A1 SLC6A14 SOCS3 SPHK1 SPMIP1 SPRR1A SPRR2A TAC1 TAMALIN TFPI2 THOC6 TMPRSS9 TNFRSF9 TRH TRIB1 TRIML2 TRPV3 TSPEAR TSPYL2 VGF XIRP1 ZBTB43 ZFAND2A

Column: mmc1.docx-5-Gene
Genes (65): ACTA2 ACTG2 ACVRL1 APLNR ART4 BHMT BRCA1 BRINP1 BRINP3 CAPN8 CCN4 CD248 CDC45 CDH20 CDSN CDX1 CILP CLSPN CMKLR1 COL15A1 COL6A6 COMP CRISPLD2 DCN DTL E2F1 E2F2 EMILIN1 EN1 FXYD2 GGT5 GINS2 GJA5 GNA14 GUCY1A1 HOXA13 HSPB6 IL18R1 ISLR JPH2 KCNE4 KCNMB3 LRFN5 MCM10 MFAP4 MYLK NPY NTNG2 OSR1 PAPPA2 PCDH20 PROK1 PRSS56 RBP3 S100A3 SCGB2A1 SDR16C5 SMCO3 SPC24 SYNC TCF19 TGM4 TMEM132B ZBED2 ZNF575

Column: mmc1.docx-6-Gene
Genes (73): ADPRHL1 ALOXE3 ARC ASNS C11orf96 CCL20 CCN1 CHAC1 CLCA2 CSTA CXCL8 DCLK1 DNAJA4 DNAJB1 DUSP1 DUSP2 EGR1 EGR3 FLNC FOSB FOSL1 H1-3 H1-4 H1-5 H2AC12 H2AC20 H2AC21 H2AC4 H2BC18 H2BC8 H3C1 H3C11 H3C13 H3C3 H3C8 H4C13 H4C2 H4C3 H4C4 H4C5 HSPA1A HSPA1B HSPA6 HSPH1 IL11 IVL KLF2 LIF MMP10 NR4A1 PMAIP1 RAET1L S100A2 S100A8 SERPINB3 SERPINB5 SHE SLC6A14 SOCS3 SPRR1A SPRR2A SPRR2D SPRR2E SPRR3 TAC1 TAMALIN TFPI2 TNFRSF9 TNNI3 TRH VGF XIRP1 ZNF460

Column: mmc1.docx-7-Gene
Genes (46): APLNR BHMT BMP8A BRINP1 CASQ1 CCN4 CDC45 CDH23 CILP COL15A1 COL6A6 CYSLTR2 DCN DTL E2F1 E2F2 EN1 FXYD2 GCG GLIPR1 GNA14 GSTA2 HABP2 HOXA13 HSPB6 IL18R1 JPH2 KCNK3 KLHL41 LUM MCM10 MYBL2 MYLK NKX1-2 OSR1 PAPPA2 PDE1C PROK1 RRM2 SLC18A3 SPC24 TDO2 TGM4 TMEM132B TRIM55 ZBED2

Column: mmc1.docx-8-Gene
Genes (11): CALCA FOXJ1 GAPDH IFNB1 IFNL1 IL1B IL6 MUC5B SCGB1A1 TNF TP63
